Paper: PMC11674666
Source: Rummagene, which extracts columns of genes from supplementary tables. Genes are given as human symbols even where the study used another organism, and not in the table's order.

Column: dermatopathology-11-00038.nxml-Table_2-Clinical_Summary
Genes (8): ATM, BARD1, BRD4, GNA11, LRP1B, MSH3, RUNX1, TYMS
